Paper: PMC3875558
Gene lists read by software from the paper's tables and supplementary files (Rummagene). Names were converted to human gene symbols, whatever the organism studied; row order is not kept.

Column: pone.0084514.s002.xls-Sheet1-Unnamed_2
Caption: in the ~1.2Mb-large LD region containing PTPN22 for subsequent analysis (Figures 1A and 1B; **Table S1**)  Note: SNP: single-nucleotide polymorphism, MAF: minor allele frequency, OR: odds ratio for the minor allele. SNPs with P-values less than 0.05 are in bold letters.(XLS)  Click here for additional data file
Genes (10): AP4B1, BCL2L15, DCLRE1B, HIPK1, MAGI3, OLFML3, PHTF1, PTPN22, RSBN1, SYT6

Column: pone.0084514.s003.xls-Sheet3-Unnamed_2
Caption: on our GWAS and imputation data of 255 SNPs with a criterion of r2>0.8 (**Table S2**)  Note: SNP: single-nucleotide polymorphism, MAF: minor allele frequency, OR: odds ratio for the minor allele, r2: r square. (XLS)  Click here for additional data file
Genes (6): AP4B1, BCL2L15, MAGI3, PHTF1, PTPN22, RSBN1
